Paper: PMC13594205
Gene lists read by software from the paper's tables and supplementary files (Rummagene). Names were converted to human gene symbols, whatever the organism studied; row order is not kept.

Column: 41467_2026_77373_MOESM4_ESM.xlsx-2-Unnamed_6
Genes (1900): STXBP3, PFKFB3, TSNAX, TC2N, NCR1, SP3, UBE2L6, MRPL49, SNAPC5, SNRNP70, TPT1, CHD4, HNRNPD, TMA7, CAB39, TARS1, FOXJ3, RAB8B, LTA, ATP5F1D, ARF6, GADD45B, CD96, LARS1, PEX16, RPS5, LRIF1, NIBAN1, ISCA1, EVI2B, SF3A3, RNF114, JAK1, TAF7, RPL13, SFXN1, MNAT1, IMMP1L, GOPC, SP100, DNAJC1, STOM, SNRPC, H2BC12, RPS15A, USE1, CD3G, CREBRF, ATP5MC1, HSPA8, RSF1, SYNCRIP, ARID4B, CHD1, PSPC1, NDUFAF4, S1PR5, RARA, RPL10A, HLA-E, NBR1, ITM2C, AGPAT3, MRPS17, MITD1, C1orf52, IRF9, HSPH1, SURF6, LSM6, PUM1, BRAF, S100A4, ARK2N, ZCRB1, ITGA4, NR3C1, PLEKHA1, IFT74, RSAD2, TERF2IP, SEPTIN7, MAT2B, SLC25A26, ACTR3, BET1L, HOPX, DPM1, ZEB1, NDUFA8, DDX60, NDUFA13, ADIPOR1, SNRPB2, NXPH4, JTB, FYN, CCNG1, PARK7, TIMM8B, MSN, MPLKIP, ADAR, MRPL17, IFI6, STX5, COX17, FBXL3, SRP14, CARD19, DHX9, NDE1, OCIAD1, CREM, CSNK1D, EIF3L, CDK7, RPS14, TLE4, MBNL1, DDX60L, IFI16, CEP85L, SUPT6H, DOCK10, LDHB, AUP1, WDR33, UBE2K, ANP32B, PRMT1, IFIH1, FBLN5, KRR1, PPCS, B2M, SEC61B, MFF, DPF2, SRPRB, ITM2B, COA4, DDX24, CHIC2, RHOG, RPP25L, TOMM6, TBC1D17, ARF4, FAM177A1, ANAPC13, YWHAQ, TRAFD1, UBE2S, SNRPG, RSRC2, CALM2, CWF19L1, DHX15, POLDIP3, AMZ2, GZMK, CFLAR, CYSTM1, ZFAND2A, PSMB7, EEF2, CMPK2, GNG5, NDUFS6, SHISA5, NPC2, IMPA1, LDLRAP1, PREX1, EIF4EBP1, IKZF2, CD69, ATF2, TPM3, CEBPZ, MT-ATP8, POLR1H, RPS13, TMEM50A, TMEM167B, PSMA4, ABI3, SAFB2, HAX1, METTL21A, ATF4, POU2F2, RAB2A, RNASET2, PHB1, ATP5F1B, FXYD5, SLC38A2, HDGFL3, PPP2CA, MT-ND5, PITPNC1, RSL24D1, SASH3, EIF3H, ASB3, TMEM87A, PDE4B, ATXN2L, PRMT2, RPS3, RNF213, EWSR1, MYL12A, POLR2L, TRAF4, PDE3B, RAN, IFIT3, EFNA1, RPS9, ZNRD2, DCAF8, HMGB1, HDLBP, PQBP1, NDUFA11, PLEK, SEM1, NFKB1, KPNA4, CTSD, ATP5MG, ATIC, PSME1, AKAP13, HNRNPA1, SIRAL2, IDH3B, RPL14, PDCD6, ALKBH5, CUTA, ETF1, LSM14A, RRN3, CCT2, CD74, HLA-DQA2, DRAP1, PRKRA, RAB3GAP1, PSMD3, IL4R, EIF2S1, CX3CR1, NELL2, OSBPL8, SURF2, PKM, PASK, ATAD1, FCGR3A, SPART, KLF6, UBE2N, UQCRC2, ABHD17A, NAMPT, PER1, PABPC4, PLAAT3, TIPE1, MRRF, FOXP1, KIAA1191, ZNF451, RPL31, RTCA, IVNS1ABP, HLA-DRB5, BCL7B, RAPGEF6, UBE2E1, CERS4, XAB2, SSNA1, CNST, HNRNPH1, CNIH1, WDR83OS, MYL6, SCAMP3, GTF2H1, CCDC66, ATP2B4, NPEPPS, RSL1D1, SLFN5, DYNLRB1, PIK3CA, RIGI, TRMT6, PRDX1, ROCK1, GRSF1, FTL, UQCRB, SKP1, FAM107B, GPBP1, DDX46, ADAM8, WDR36, DCP1A, NIPBL, ZNF749, SAMD3, SMAP2, BCL3, PITHD1, BNIP2, MRPS15, ANKRD26, UPF3B, GNG2, BIRC3, PPA1, TRAM1, COPE, CFL1, RAB27A, SAFB, UTRN, CHTF8, ID3, RPS27, PELI1, TM2D3, PYHIN1, GTF2B, PTS, S1PR1, LCP1, GRB2, OAS3, TRAF3, CARD16, SCYL2, ZC3H6, VAMP8, UQCR10, ZBTB38, SHOC2, LUC7L, MRPL2, THEMIS, MYH9, ZNF22, CKLF, HSPBP1, MX1, ZNG1A, DDX21, FAM204A, CENPF, PPDPF, TRIP11, BCL10, ATP5ME, MRPL20, HLA-DPA1, ARLN, DGKA, RPS21, STK17A, CLIC3, COX6A1, PAK2, CEP95, HMGN2, CRNKL1, OASL, YARS1, GABPB1, ZFP36, ITGB2, CASP1, STARD10, NTMT1, SRSF10, NDUFB4, LTAP1, ITPA, GGA2, SF3A1, CORO1A, CDC123, MMADHC, CCR7, OPTN, DTX3L, KLHL24, COX7A2, SUPT4H1, TBC1D2B, ZNF24, REXO4, TBCB, MTCH2, FAM168B, BIN2, RNMT, MEA1, TYMP, KDSR, MRPL51, CPNE7, MRPL32, ILF2, SMG9, TMBIM6, S100A10, NDUFB6, CLK1, NDUFS7, ROMO1, UBE2A, PARP10, MRPS33, COX16, CD82, ECHDC1, LAMP1, SDE2, NOP53, UBR5, ZNF207, RNF19A, PRPF19, PLSCR1, CXCR4, GATAD2A, NUAK2, SGTB, EVL, SH2D2A, DGUOK, GNL3, CRELD1, PLAC8, UTP18, ACTB, CD58, DPY30, RPL34, NELFE, AQP3, KLRB1, ZBED5, COA6, ARL4C, ATP6V0C, TMED2, GPR137, CD44, GABARAPL1, TKT, ADGRG1, CD247, HLA-B, LBH, MCM7, TANK, IFIT1, SLC44A2, COX7B, U2AF2, CHMP2B, THEM4, DUSP4, DNM2, MRPS21, ASF1A, FAU, SUN2, SGF29, H2AZ2, DNAJC8, CCT4, RAD23A, COA1, CD6, COPS5, PPP1R16B, C11orf58, GRK6, ENSA, ATP5MC2, HSPE1, TRIM28, ZC3H15, NDUFA2, NDUFAB1, ARHGAP25, RNPS1, RBX1, SH2D1A, CHMP4A, DAD1, DDX39B, ATF7IP, GYPC, REG4, WAC, AZIN1, TCF7, VDAC2, HNRNPA2B1, IK, NDUFA5, XRN2, RRP15, MORF4L2, HSH2D, ABCC1, GON7, JUN, CD2AP, WBP4, LSM7, CD27, LNPEP, DAZAP1, NFKBIA, BAZ2A, RPL39, TMEM106B, SLTM, ASH1L, PTPN1, PSMA1, ANXA1, NOG, GRPEL1, GBP1, GOSR1, VIM, MTFP1, HAPLN3, EIF1, CCT8, BRD2, DNAJC2, XRN1, FUS, IMMP2L, DMAC1, MCL1, ANAPC16, PPP1R15A, TLE5, HIVEP1, SEC13, TRABD2A, SKIL, RPL8, CFDP1, PSMD13, PSMC3, NDUFA1, KLRC2, H1-10, PLEKHF1, LLPH, SEPTIN9, PSMC5, SUSD3, EIF5A, MRPS18B, PAIP2, SYPL1, TNFSF10, CD37, RPS16, TRANK1, THYN1, LAT2, PTDSS1, INTS6, GAPDH, RPL10, DARS1, RAC2, RNF5, STAT4, ZNF655, GADD45G, RALY, PTPRA, TTC39C, CENPC, SNRPD1, MAL, SEC62, TCP11L2, CD164, MCUB, BBC3, USP16, POLR2C, GTF3A, PPP1R10, OSGEP, NSRP1, SNW1, PTK2B, PRKRIP1, ARMC1, HLA-DQB1, RACK1, RP9, RHOA, TMIGD2, APBB1, FRG1, CCAR1, SORL1, PTTG1IP, RNASEK, EDF1, NDEL1, COX14, APEX1, OXNAD1, PSMG2, UBLCP1, SSU72, RABAC1, CLEC2D, CD38, POLR2K, EIF1AX, SEC14L1, EIF2S2, RELB, RRP7A, RPS27L, GTPBP4, QTRT1, RHOH, SPATS2L, PNISR, U2AF1, TXNL1, HBP1, STIP1, HNRNPM, CWF19L2, ERH, RPS20, FMNL1, IL6ST, UBB, GCHFR, TMEM126A, GLIPR2, R3HDM2, TMEM204, STMN1, PYCARD, FUBP1, NCOR1, POLE3, RPL35A, ZC3HAV1, IL32, TRAF2, RCAN3, SMDT1, MED10, DENND2D, SMG7, RPS12, GTPBP8, ST13, CNTRL, MAPK1IP1L, CLTA, CD5, HLA-DRB1, LYST, F2R, RPL36AL, RNF10, GPR183, LGALS1, PNN, PIM3, KIF5B, KHDRBS1, TPR, PHAX, SLC25A6, RPS19BP1, HCST, SAMD9L, KIR3DL2, ANP32A, RPL12, SP140, FKBP2, H1-4, NOTCH2, DDHD1, B9D2, PDCD2, NACA, MT2A, PCGF5, MT-ND6, NDUFAF8, SLC25A33, CRIP1, PFN1, USP12, SCML1, CLIC1, RPS17, ITGAL, ATP5IF1, ADRM1, CEP135, TTC9C, RPLP2, FBRS, TRAF1, TSPO, PPIG, IKZF3, PRF1, SDHC, UTP6, TMF1, NDUFV1, ZNF683, SPCS2, S100B, ATP6V0E1, ZNG1B, URM1, RAB5A, BST2, TSPAN3, TAF15, RNF181, GGNBP2, POLR2E, SAMSN1, NDUFB5, PRR14, PIM2, EIF1B, KIAA1586, KLRC4, ZYX, DNAJC7, CSNK1A1, BLCAP, IFI35, ILF3, RPLP0, TMEM243, DHPS, SLAMF6, GCSAM, MRPS18C, CHTOP, RBM22, EIF1AD, RPS6, NUCB2, ODF2L, PLAAT4, ULBP2, TRIM69, EPS15, HELB, GIMAP7, BCL11B, ERGIC2, SEPTIN1, RTCB, COX6C, RPS11, RAB7A, COMMD6, NDUFB8, CDC42, PARP8, RBM8A, MRPL3, RANGRF, RFX5, PTGER4, TBCD, PSMD6, PSAP, CHCHD2, TRABD, PTP4A2, CHRNA6, RBM5, PHF11, IL7R, UQCRC1, AMD1, EIF4A1, PPP1CB, RPS8, MMD, TBX21, SERP1, NDFIP1, HNRNPAB, NR1D2, CYCS, RHBDD2, ACTN1, SAP18, TRIM22, NOTCH2NLA, BIRC2, CCDC93, PPP6C, MT-ND4, EMC6, GZMB, NOL11, CD59, NDUFAF2, SINHCAF, RBM39, TRMT61B, SYF2, WDR43, AZI2, RTP4, C19orf53, LMAN1, BIN1, SUB1, EIF2S3, H1-3, NR1D1, EIF3D, PITPNB, MFNG, KXD1, PPP1R11, CDR2, HIKESHI, LAMP3, PET100, AKNA, DDX3Y, TRIAP1, DHRS3, ATP5PD, BAX, GATA3, ZNFX1, LAPTM5, MLLT3, TRAT1, UXT, CD3D, RPL17, HNRNPU, AAMP, GKAP1, TMEM208, CCT5, GSTK1, SELL, MX2, FYB1, SAMD9, RPL7, AHSA1, RPL18, PTPRC, PIK3R1, TNRC6B, ILKAP, FCRL6, CD8B, A1BG, REL, ESD, USP20, MORF4L1, UBC, SPCS1, CNN2, SOD1, STAT2, TMED9, CD47, EEF1E1, YIPF4, CTSC, STAT3, RPL41, ISG15, ATP5MJ, CD52, PRSS23, HCLS1, DNAJB6, YY1AP1, CTBS, PBXIP1, CSE1L, NAP1L1, HLA-C, PSMD7, BTF3, TGFB1, ANXA6, EFHD2, ARHGEF1, RPL30, H4C8, TBC1D10C, LIMD2, SUPT20H, CHST12, EIF1AY, MRPL55, GTF2A2, XPO6, ARL14EP, BUD23, NHERF1, SDCBP, TSR2, TNFAIP3, RGS10, EIF5B, HNRNPL, ZNF506, GATAD2B, PNRC2, SBDS, SNRPD3, UBA3, PHF5A, SAT1, RPL23, RER1, NFKBIB, NARS1, CEBPB, SPSB3, WAS, SF3B5, MARCHF7, NOSIP, SPINT2, DDX6, RAMAC, MT-ND3, EIF5, PUF60, MRPS23, EMC3, FCMR, SZRD1, PTMA, PALM2AKAP2, PPP2R1A, JAGN1, ZBP1, MTERF4, CHCHD10, RBBP4, EMD, FNTA, HNRNPH3, PPIF, VAPA, YPEL3, LGALS9, GIMAP2, KPNA5, PNO1, SFPQ, CD81, ACTG1, CD63, SLC25A39, SUGT1, NBPF26, TAGLN2, NOL7, RMP64, UBE2D2, GBP2, ARPC2, RPLP1, ARHGAP9, TMEM256, YWHAZ, CLEC2B, G3BP2, TSSC4, PSMC4, SRSF2, TMSB10, CD84, COPZ1, GPX4, MRPL52, TNFAIP8, HSP90B1, GHITM, KDELR2, CCND3, MAML2, ZNF267, DCUN1D1, SLC38A1, PPIA, NOC3L, PSMD10, MDH1, CD99, ITGAE, ANXA5, HNRNPA3, TBCA, RAB22A, TFAM, BCAS2, PLP2, PTPRCAP, UFM1, PPP1R14B, EEF1D, TXNIP, HSF1, YIPF3, BAZ1A, INO80D, SP110, HIVEP2, MRPL22, NOB1, SNRPN, SNU13, SNX9, RPS29, IL2RB, ZPR1, SELENOT, SMIM19, RANBP1, CCDC85B, WHAMM, WASHC4, DLGAP4, ETFRF1, MAF1, HNRNPK, SERINC5, SLC25A46, RANGAP1, SLA2, BTG1, RPL29, RCSD1, GRIPAP1, EMC4, NOTCH2NLC, DCP2, OXA1L, SNX2, RPL37, DEDD2, ODF2, LAP3, CHMP7, NSMCE3, MFAP1, PPID, IDS, H4C3, ABCB1, SAR1B, TNFRSF25, TNIP2, NPAT, MTPN, HTATSF1, RPL36, XRCC6, TMEM263, CCR4, LITAF, PNPT1, NUDC, YIPF5, MT-ND4L, RPL13A, SLU7, NUB1, DDIT4, CDKN1B, RPL36A, HINT1, DCAF11, TAPBP, CITED2, SF3B6, RBM23, DR1, SLC50A1, PPM1K, EIF6, ZNF292, LYSMD2, RPS6KB2, ABCF1, PPM1G, RCC2, POLR2I, CCDC174, GBP5, IRF7, NCK1, SERINC3, RIPOR2, SLIRP, FAAH2, SESN3, SSB, PSMB10, FKBP1A, TIMM9, EVI2A, BBIP1, PFDN6, TSG101, ATP5MK, ZFP36L2, RALGDS, MAPRE1, PAF1, RAP1B, UBALD2, VAPB, THUMPD1, NOP58, AASDHPPT, ITSN2, AATF, NOP10, COTL1, IFITM2, RALA, IDH2, CCL5, PTBP1, PRDX5, YME1L1, TGFBR3, NDUFA6, NT5C3A, PPIL4, C12orf57, RPL11, ATP6V1E1, GCGR, CD83, PRPF3, WBP2, ASCC3, BUD31, GZMH, CSNK1G2, SYNE1, FLNA, BRI3, TAF9, R3HDM4, CTDSP2, TXLNG, IL27RA, IFNGR2, WIPF1, SH3BGRL3, CALCOCO2, NAF1, SERBP1, SRFBP1, STYX, LSM3, CAMK4, PHF1, RPS10-NUDT3, NME2, EEF1B2, CWC15, SREK1IP1, ABLIM1, PSMD11, RPL15, UBE2I, TGIF2, ZBTB20, PNPLA2, KLRG1, CMSS1, TYROBP, SENP6, NDUFV2, ARRDC2, PSMF1, KLF10, SLA, TNIP1, CENATAC, PIBF1, PHC3, ZMPSTE24, CPSF2, NASP, RAB21, LY6E, TOMM34, SRP54, CHMP1A, RPS18, SNAP23, CDC26, SMCHD1, EEA1, PTPN4, RNF187, CNPY3, LRRN3, CRIPT, APPBP2, ZNF706, KDM2A, CIAO2B, NUDT4, RPS7, EIF3M, FTH1, SPOP, TRIM38, RPA3, SUMO1, IQGAP2, FAM133B, SEC61G, RPAIN, COXFA4, IDI1, ADK, ATP5MC3, LRPPRC, SYS1, PIK3IP1, RBIS, TIGIT, YWHAE, RPL22, COX6B1, CCDC102A, C1D, AKIRIN1, TOMM22, SDF4, ELOB, NAA50, SQSTM1, CCSER2, EIF4H, BACH2, CWC25, ATG3, LGALS3, PSMB1, ITM2A, CD48, RASSF1, RPS25, LEPROTL1, VPS4A, EMP3, RIOK1, TMEM258, PCNP, IER5, JMJD1C, NXT1, PPP4R3B, EXOSC1, LYAR, DNPH1, GCC2, DNAJA2, SLC35H1, UPF2, DYNLT3, RPS26, LRRC8D, PDCD4, MTDH, HIGD1A, PRPF39, KLF13, TMEM230, IFNAR1, SEC22C, USP39, TAX1BP1, C12orf75, TMEM123, ELOC, APOBEC3C, BZW1, SS18L2, RPS3A, H2AC20, GZMM, IL10RA, YTHDC1, RAB11A, CD3E, ZNF326, RLIM, RPL32, SRSF6, HLA-DRA, SF3A2, ERP29, IRF1, LDHA, KLRD1, CSNK1G3, S100A11, SNRPA1, PDE4DIP, SLC30A7, POMP, MFSD11, CACYBP, PDAP1, H2AC6, SF1, PSMB2, CAPN2, GNAS, TAP2, PIH1D1, RNF216, CHD2, N4BP1, CHURC1, OAS1, U2AF1L4, DNAJA3, UBAP2L, EMB, SERINC1, SETD5, MRPL9, GBP4, ATP6V1G1, RAB14, IFRD1, HLA-DPB1, SRRM1, RABGAP1L, NCBP2, UMAD1, OSER1, MAP3K2, PPP1R18, RPL7L1, SSBP1, TNFSF8, XRCC5, DDX39A, PEF1, UQCRQ, HSPA9, FAM162A, BEX4, SEPTIN6, JAK3, SNRNP27, CMTM6, STK17B, SNRPB, TLK1, ATP5F1E, SRM, STAT1, COPS3, SRSF7, IFI44, HERC5, FLT3LG, SNRPF, PFDN5, ZBTB1, KIR2DL3, POLR2D, CHORDC1, HIF1A, HBS1L, TCP1, SEC23B, IFIT5, SUMO2, NFATC2, YIF1A, NKAP, CTSW, AK2, SNRNP40, PSMB8, GORAB, IL23A, NCOA3, BCCIP, RPS2, GPSM3, AIMP1, RPL18A, SYTL2, HPRT1, ENY2, YPEL5, MIA3, TAF1D, TOX4, TMSB4X, WBP11, CAPZA2, PSMA5, SELENOK, EEF1G, UBE2D1, LIME1, DHRS7, KRT10, CAMTA1, SSR2, RPL24, SMC6, IFI44L, RNF145, CCDC59, PMAIP1, TIMM10, ZFAND5, PRKCH, COX4I1, TIMM23, DNAJC15, C1orf21, EZR, SET, CKAP2, SYNC, SLC66A2, CD8A, RPS24, SCAND1, MEF2D, MXRA7, RPS4Y1, EPSTI1, FBL, EIF4G2, TMEM59, SVIP, ZHX2, MAGOHB, HMGA1, PNRC1, ALKBH7, CYLD, EIF3I, IER2, RNF166, DPH3, SPN, GYG1, MPC2, PRR5L, CHMP5, UFD1, GTF3C4, DDX50, CS, LPGAT1, ABHD14B, RPS4X, TOP1, NDUFA7, NPM1, PABPC1, FGFBP2, SMIM26, PPP1R2, MRPS10, PLEKHA2, LUC7L2, ICAM2, MRPS2, MRPS31, CD7, MYC, BNIP3L, TRAF3IP3, CCL4, IL2RG, APOBEC3G, RANBP2, DCTN6, AFG3L2, UCP2, PSMA7, AUTS2, ARF1, PATL1, CBX5, RPL3, SPOCK2, EOMES, TRAPPC4, NLRC3, TMEM120A, NFKBID, ZC3H11A, BTN2A2, RPL6, IQGAP1, ERVK3-1, PPP2R5C, CLDND1, TMX2, SDHD, MRPL50, VCPKMT, LSM1, VRK3, SNRPE, SRGN, SLC3A2, PAPOLA, MXD4, TFE3, XCL2, EIF3J, RELA, MYL12B, LMBR1, SDHAF2, TESPA1, PSMB3, RPL5, SRSF3, CNBP, PRPF6, SRP19, MT-ND2, DENND4A, UBE2D3, ABCE1, NDUFAF3, PMEPA1, TMEM219, ARL6IP1, USP18, TUT4, AEN, MSL3, STAT6, HSPD1, RPS28, TSLIG1, RPL4, GPS2, NDUFB1, TBP, RPS23, BLTP3B, RBM26, PLA2G12A, CEP57, CGGBP1, NUP62, LAMTOR3, REEP5, EIF4B, SUPT5H, EAPP, HLA-DQA1, EBAG9, EIF2B2, CYTIP, USP3, MESD, PSMB9, ZAP70, FNBP4, MIA2, SETD2, CCDC28A, RETREG1, NUCKS1, DNTTIP2, RPL27A, ORC3, CFAP36, KLF2, IFITM1, NAP1L4, TIMM17B, PAFAH1B1, ISY1, YAF2, UBXN1, MRPS6, ALYREF, RASGRP2, CORO1B, ARHGAP31, SYNE2, EMC7, NUS1, PPP1R7, OAS2, NDUFS5, GPR171, HLA-A, EIF2AK2, USP15, PTPN22, HLA-F, C1QBP, BBLN, RPS27A, RBM42, CYB5R1, PRKAR1A, NUDT21, NDUFB3, POLR2G, KTN1, ATOX1, MRPL21, ANXA2, BEST1, DHX58, ISCU, ATP5PO, MBP, UBL5, MRPL54, NBL1, BHLHE40, NOP16, ARIH2, NAPA, RPL19, PSME2, GAR1, DRG1, LAT, BSG, TGFBR2, ARFGAP2, SRSF11, HSP90AB1, P2RY8, EML4, PARP9, METAP2, DCK, NKG7, SART1, ACTN4, LMNA, IMPDH2, UBQLN1, HERC6, RPL9, SNRK, CXCR3, MYL5, BTG2, TSEN15, CYBA, NR1H2, RNF138, LSP1, EIF3E, DNAJA1, CPNE1, ARCN1, SH3KBP1, SYNGR2, AIF1, AK6, ZNF410, MAGOH, VAMP2, LAMTOR5, CD55, HSPB1, NUCLEOLIN, TMEM248, P2RY10, RSRP1, TXNL4A, LPXN, AIM2, SIVA1, NDUFB9, SARNP, MT-ATP6, ITGB1, SUCLG1, SELPLG, MGAT4A, H3-3B, KDM6B, KPNB1, STRAP, ATM, RIOK3, VBP1, PCBP2, DYNLL1, CMC1, RPL28, IFITM3, ZEB2, CDC37, RPSA, OAZ1, CCT7, MRPL18, PHF3, MYO1F, OCIAD2, MIF, PSMB4, RPL26, NFKB2, ARL8B, ELP2, STAG2, RAD21, GIMAP1, DUSP2, S100A6, UBE2V2, AOAH, SMU1, TSC22D3, CEP63, DENR, STAG3, CST7, ARID5A, DDX18, SFSWAP, ID2, HLA-DMA, RPL27, SMNDC1, FAS, CEBPG, AHNAK, PAIP1, GOLGB1, APMAP, COX7A2L, RPL37A, TMUB1, FAM241A, MT-CO1, PSMA3, IFIT2, ORAI1, XAF1, MRPL14, SLC4A7, RASGRP1, TIPRL, NINJ1, MED31, KRTCAP2, ZNHIT3, TRIM44, RPS15, JUNB, NECAP2, ARHGDIA, RNF126, AKR1A1, TMEM160, PBRM1, SCAF11, SRPK1, GADD45GIP1, SIN3A, RESF1, PARP14, SATB1, PRRC2C, CLTB, LTB, KMT2E, RBM38, RBMX, COX7C, ORAI2, HPCAL1, ARAP2, ADGRE5, EXOSC8, TRPM7, REX1BD, MT-ND1, EIF3G, GNLY, LEF1, MTMR14, TOMM70, MRPS34, PSMD4, SHFL, MIER1, HNRNPC, CDKN2AIP, JAML, CD2, PFDN2, CIAPIN1, TTC32, PIGX, TRAPPC5, UBE2B, USP10, TIMM17A, ISG20, ALOX5AP, CCNL1, PLRG1, WASHC3, RPL7A, TAP1, ARHGAP45, DNAJB2, ZC3H7A, ELAVL1, RPL38, GZMA, EEF1A1, GIMAP5, COMMD1, NUMA1, BACC1, LSM5, YEATS4, MRPL47, CLNS1A, PIP4P1, KLRC3, TPI1, UBA2, ARID5B, LAG3, SARAF, LCK, CDC42SE2, CIRBP, UBXN4

Column: 41467_2026_77373_MOESM4_ESM.xlsx-7-DEG_cluster_5_contrast_ETCR_vs_other_Wilcox_rank_sum_test_and_bonferroni_correction
Genes (13): SEPTIN11, APOBEC3G, GZMH, CCL5, ARHGAP26, LDHB, LDHA, CST7, PTPRC, LTB, SELL, CD8A, XCL2

Column: 41467_2026_77373_MOESM4_ESM.xlsx-8-Unnamed_1; 41467_2026_77373_MOESM4_ESM.xlsx-8-Unnamed_13
Genes (5): APOBEC3G, CD8A, CCL5, CST7, GZMH

Column: 41467_2026_77373_MOESM4_ESM.xlsx-10-Unnamed_1
Genes (61): CD44, OASL, IL7R, KLRC4, NCK2, CMPK2, LRRN3, IFIT3, LAMP3, RPS27, OAS2, EPSTI1, ANXA1, IFITM1, S100A6, RSAD2, TSC22D3, OAS3, AHNAK, PLP2, PASK, S100A11, OAS1, MX2, ISG15, KLF6, CD74, XAF1, UBE2L6, IFI6, PLSCR1, CENPK, SLFN5, UBXN4, S100A10, ANXA2, CRIP1, IRF7, HERC6, RPS4X, CYBA, PSMB8, MT2A, IFI44, TRIM22, ANXA5, MX1, AQP3, FXYD5, DDX60, EIF2AK2, IFIT1, IFI44L, CLIC1, RPL28, MSL3, LY6E, CD52, RPS26, STAT1, EMP3

Column: 41467_2026_77373_MOESM4_ESM.xlsx-10-Unnamed_10
Genes (15): RPS27, CMC1, LARP4, IFI44L, DSE, PTK2, RPL28, PTMA, HLA-DRB1, RPS26, RGCC, RPS19, MX1, IFITM1, ZNF683

Column: 41467_2026_77373_MOESM4_ESM.xlsx-10-Unnamed_28
Genes (7): HLA-DRB1, RPS27, GNLY, RPS26, RPS3A, LSP1, RPL34
